Paper: PMC3134562
Source: Rummagene, which extracts columns of genes from supplementary tables. Genes are given as human symbols even where the study used another organism, and not in the table's order.

Column: nihms268954.nxml--Group_1
Caption: in mammalian cell lines,47,56–60 cortical neurons,50 neural tubes from mouse embryos61,62 and rodent brains63–65 (**Table 2**)  Molecules significantly regulated by valproate reported in at least two studiesADARADNPAK1AKT1ALDH6A1APAF1BCL2BDNFBOKCASP6CDK5R1CDKN1BCDKN2CCKBCNKSR2DAD1EGR1FOXO1GRM3GRP78GSK3BGTF2IH1F0H3F3BHDAC1HMGCLHSPA1AHTRA1INSIG2LIN7BLITAFLUMLYPLA1MARCKSNRP2PLAGL1PTENPTMSRAB7L1RNASE4RPA2SRD5A1SSR3TCF19TCN2TGFB1I1TPBG
Genes (23): AKT1, ATF4, BCL2, BDNF, CCNB2, CKB, CRYAB, ETFB, EZR, GSK3B, H1-2, IMPA1, MAT2A, NIFK, PPARGC1A, PTGS2, PTPRK, RCL1, RGS4, SLC3A1, SYN1, TM4SF1, TPM1

Column: nihms268954.nxml--Gene_Name
Genes (47): ADAR, ADNP, AK1, AKT1, ALDH6A1, APAF1, BCL2, BDNF, BOK, CASP6, CDK5R1, CDKN1B, CDKN2C, CKB, CNKSR2, DAD1, EGR1, FOXO1, GRM3, GSK3B, GTF2I, H1-0, H3-3B, HDAC1, HMGCL, HSPA1A, HSPA5, HTRA1, INSIG2, LIN7B, LITAF, LUM, LYPLA1, MARCKS, NRP2, PLAGL1, PTEN, PTMS, RAB29, RNASE4, RPA2, SRD5A1, SSR3, TCF19, TCN2, TGFB1I1, TPBG
